Paper: PMC3583472
Source: Rummagene, which extracts columns of genes from supplementary tables. Genes are given as human symbols even where the study used another organism, and not in the table's order.

Column: or-28-06-1959.nxml--Gene_symbol
Caption: instructions. The primers of 10 genes analyzed from microarray data were designed for qRT-PCR (**Table III**)  List of gene-specific primer sequences used in the qRT-PCR validation studyCAV1FOSL2MICAPIM2RUNX1SLC7A6APLP1CLSPNPCAFPRAME
Genes (11): APLP1, HSP90AB1, TSC22D3, PRAME, HRK, FANCB, KAT2B, H2AX, KLK3, RBMX, CLSPN

Column: or-28-06-1959.nxml--Gene_name
Genes (10): PIM2, CAV1, CLSPN, APLP1, MICA, PRAME, KAT2B, SLC7A6, RUNX1, FOSL2
